Paper: PMC4526045
Gene lists read by software from the paper's tables and supplementary files (Rummagene). Names were converted to human gene symbols, whatever the organism studied; row order is not kept.

Column: mmr-12-03-3439.nxml--Unnamed_1
Caption: blood. A list of the top 20 upregulated and downregulated genes is shown in **Table III**  Top 10 upregulated and downregulated genes in the synovial membrane of patients with OAGene symbolJAZF1GNB4HELLSPHACTR2MICAL2C10orf116OTOGLTIAM2IPO11HAPLN1
Genes (10): OTOGL GNB4 PHACTR2 ADIRF MICAL2 JAZF1 HELLS TIAM2 IPO11 HAPLN1
